Paper: PMC11541776 (part 1 of 2)
Gene lists read by software from the paper's tables and supplementary files (Rummagene). Names were converted to human gene symbols, whatever the organism studied; row order is not kept.

Column: mmc1.xlsx-S2_Pair1_TMT-Gene
Genes (1589): PLS3 DKC1 TUFM MMUT RARS1 CAMK2D CACNG6 PNLIP DNAJB1 ARPC5L CAPZA2 CELA3A PGM1 TUBB8B CROCC RPS17 ATG3 C1QBP PSMC6 YWHAG COL2A1 YWHAE SFPQ HPCAL1 MYL6 IQGAP1 CGN FKBP11 RAB11A RPS27 TMED5 NUP98 POR COX7A2 TOMM70 IVD EHD4 SQOR MYO6 PAICS PPY EIF3M PDLIM1 GSTM1 EPRS1 HNRNPC GARS1 FBL SYCN NDUFV1 CCT6A NDUFS1 GALK2 NDUFA5 SLC16A10 TUBB3 MSN LAMB1 COPS4 UBE2M EMILIN1 RAB2A GLS SNRPE CCS FKBP3 MYH10 TMT1A SCAMP2 CAVIN2 SEC24C OSTC FXR1 APEX1 CTRC AP3D1 ALDH9A1 TSPO TMEM245 SEPTIN7 G3BP2 TMEM214 GSTA2 SRP54 CTNND1 AP3S1 GOLGA4 SAA1 FNDC3A PRDX4 COPE RPL35A BPNT2 H3-3A SLC39A11 RAD23B EIF3K SLC25A12 TMOD3 DNAJC13 NDUFS7 CD99 PSMD3 DDX6 ARF3 ALDOB SAFB2 YWHAZ CCT3 LRRC59 DERA CACYBP HDAC1 PRSS2 CTTN HNRNPK MYEF2 GAMT TRIM28 CFL1 MSL1 LEMD2 AIFM1 PPP1CB LMF2 COQ8A SLC25A5 YKT6 TIMM44 NOP58 ANKFY1 ERP29 LAMC1 DCPH1 FUBP3 AHNAK RPL30 MRPL12 ETFDH ANPEP PIK3C3 SORD NDUFA6 TPM4 NDUFS2 USP9X TMA16 RBM14 SNX9 DDR1 HSPB1 ADRM1 RECQL TPD52 DCN EIF2S2 ACTR3 YWHAQ ABHD14B CHGB ENPP1 CYB5R3 EEF1E1 CARM1 PYGB MYO1D CTNNB1 RPS2 ADH1B MAOB DERL1 PSMA6 STATH HEXB SUB1 ATP1B1 WDR1 DNM1L CAPNS1 U2AF2 CCT4 APP EIF3B KRT7 LCP1 SCG3 KIF5B PPIB OGDH MACROH2A1 NCBP1 PSMC5 KRT5 GRHPR RCN1 DBI CLTA TOM1 C4A NDUFS3 PON2 GC DDX5 CAPRIN1 PDHB WASHC2A RPL10 CADM1 RAP1GAP YIPF3 DPP7 KTN1 LGALS3BP SEPTIN2 CD59 PAPSS1 NDUFA9 LAMA5 TOMM20 SEC24D GCG HACL2 SEPTIN9 RPL19 DDX1 CKAP4 CPE ACTB FUNDC2 PTPN11 COL3A1 CPA3 MACF1 RBM39 AGPS ATP5MF HP REG1B SRSF3 MACROD1 MACROH2A2 ATPAF2 SRM CALM1 S100A4 BCAT2 CAPN2 SBDS LRRC47 MYO1B PRKDC RPL9 FAU ME2 EHD2 PRPF6 PSMB1 PSMC3 SSR3 RPS3 UFL1 PPP5C ACO2 SPCS3 NDRG1 CCDC180 MYO5C HNRNPUL2 ANXA3 PLCXD3 API5 TMEM97 HSD17B2 VPS26A GNG7 MVP AHCY NPC2 AIMP1 CDC42 MDH2 HNRNPD GPI PTGES2 CISD2 CCDC47 ALDH16A1 PPIG CHCHD3 WASHC5 CKMT1A NDUFB10 HEBP1 KHDRBS1 ILF2 S100A11 SYNCRIP MAPK13 RPL36A SNX6 ALDH18A1 CSRP1 SLTM ATP6V1B2 GNA13 PFKFB2 STX16 NUCKS1 GAD2 RPL27 TTR DUSP3 COL1A1 AMPD2 RBM10 RPL8 PSMA7 CORO1B LDHA UBXN4 NAXE ARF4 FGA OLA1 SERBP1 PABPC1 DCD NIBAN1 SPINK1 RPL18 MTPN PRKAR2A HACD3 ECI1 EIF5A KPRP GPD2 SARDH AQP1 TUBB4B RBM3 PSMA2 SNRNP70 BCAM KRT19 RPL15 ANXA6 COL5A2 S100A8 USP5 EIF4E2 DPAGT1 NDUFB6 SLC25A3 LMNB1 SCOC KCTD14 REG1A CALR ATP5PO AMY2B PSMD11 PDIA4 CIAPIN1 RACK1 EIF1B CMBL MRE11 CRAT TTC38 PRKCSH DNAJC11 KDELR1 RANBP2 FKBP2 PSMD1 CPA2 TP53BP1 HNRNPA2B1 TST MLEC FARSA SHPK LAMP1 GMPPA EIF3A MYO1C VDAC1 CAPG RPL23 SLC25A11 SLC25A24 AOX1 HNRNPU SF3B2 TMED4 RPLP0 IDE ESYT1 ENO2 LETM1 ANXA2 BZW2 RPL10A NSFL1C TNPO1 HSPG2 HSPA5 TRIR FLNB NPM1 EPCAM SCFD1 DAD1 SRSF10 PSMD6 PFKM TKT SEC23A PARM1 IST1 RPL34 ALG6 TINAGL1 GLG1 NID1 CNOT12 CLIC4 FKBP4 SARNP LRPPRC SRP14 BCKDHB CYB5B ISG15 STAT5B ACTR1B DDX21 PRPF19 UCHL1 RPL13 HSPA9 NCAM1 STOM HNRNPA1 MT-CO1 SCAMP4 GPD1 TMED7 HSD17B4 ACTR1A SBSN PSME1 TMSB10 HSPA8 SET RPS14 TMED3 SF3A1 RPLP1 SLC25A4 PSMD14 LARP1 EML2 AGRN VWA5B2 RBBP4 CUL4A RPS24 PYCR1 UBA6 F13A1 USO1 PRSS1 RALY RHOA DHX9 DNAJB11 DLG1 ALDH3A2 HSPD1 PGRMC2 TUBB COL15A1 ABCE1 LGALS4 COXFA4 DDB1 H4C1 CTDP1 CAP1 APOBEC2 ARL6IP1 MTCH1 SLC4A4 CAPN1 DHRS1 USP14 TACSTD2 ERLEC1 RPRD2 SNRPF HNRNPL RAB6B EIF2S1 FIS1 TPPP3 BZW1 CEL ATP5F1C MBNL2 NDUFB5 SYNJ2BP LMAN1 AK1 HMGN3 AP2S1 SRSF1 QARS1 FGG ATL3 COASY CDK5RAP3 PRDX6 SNTB1 PREB RPL26 ILF3 SRSF9 EIF4A1 CSNK2A1 SUN2 PPOX GAPDH CKAP5 MTMR3 RAB5B COPB1 RPS8 CTRB2 OBSCN U2AF1 COL4A1 SAR1B PDIA2 COPZ1 EPHX1 ABAT SKIC8 SEC31A FLII EPB41L1 ERP27 PSPC1 ALDH6A1 ISYNA1 ANXA11 AKR1B15 PGAM1 GOLT1B MARS1 RSL1D1 HIBADH STX18 CLIC1 TMED9 RAB5A NENF OSBP SKIC2 HINT2 MCCC1 STIP1 SNRPB2 ALDH1A1 LRBA RPL21 AP2M1 BLVRA ARPC1B MAPK9 HMGA1 COPS8 H1-4 MTCH2 SERPINH1 RPL37 NUCLEOLIN UGP2 FKBP5 SULT1A3 YIPF5 HMGB3 UBE2N ETFA RPS3A ERLIN2 PFKL PTGFRN RPS11 UGDH RTCB ATP6V0D1 FLG EIF1 SH3GLB2 YIF1A UQCRFS1 DPYSL2 OSGEP NOP56 COPB2 GANAB RPS23 DHRS7 VCP ZC3H15 PEF1 HADH MECP2 TARDBP NOMO3 ECPAS ARMC5 TJP1 CUL3 CPT2 EIF4A2 RETSAT COX4I1 FARSB ATP5F1B SST TMEM109 LTA4H PPP1R7 PLRG1 TXNDC17 PSMA3 PRKACA PSMB5 SLC44A2 GFPT1 PCMT1 SKP1 ANXA4 DCPS LDHB REG3G HSD17B12 AKR1A1 PSMB6 RPN2 ARFGAP2 OXSR1 GOLGB1 DDX23 AOC3 SNRNP200 LAMB2 TUBB2B NIPSNAP1 TXNDC5 PLPBP SAMD4B SNU13 PSMA5 FUBP1 GOLGA2 ACTG1 SLC35F6 ELAPOR1 ATP6V1G1 AP2A1 ARPC2 XRCC6 BTF3L4 HDGF CPA1 SEC11A INA OXCT1 ESYT2 UQCRB TARS1 NDUFAB1 EIF3E NUDCD1 PDIA6 MAPRE1 RPS12 DLST DPM1 ECHDC1 DCTN1 STX5 CD9 NUDC SCCPDH COXFA4L3 RPL17 RPS26 IWS1 AHCYL1 PCK2 SEC23B COX7C GRK2 MYDGF COX5A CCT5 YARS1 TCEA1 ENO1 PFN1 RPS28 UPF1 ASS1 DDOST LOXL4 SSRP1 HNRNPM STAT3 ADH5 ACTR2 MEIKIN RPL7 SLC25A22 COL6A1 S100A10 ATP5F1A HINT1 GSTK1 MAPRE3 HNRNPA3 SNRPD1 AKR7A3 VAPB IMMT GORASP2 UBA1 HLA-C DNM2 PLP2 PDAP1 IQGAP2 TMSB4X ANXA7 PDS5A GSR HSPE1 PSMD12 VPS13C PRKAR1A PRPF8 ALDH1L2 TBL2 ACAT1 OTUB1 COMT DNAJA2 TMEM167A MOGS COX6C PIP COL1A2 ITGB1 CPNE3 SF3B6 UFC1 TXN2 EEF1D ALDOC RPS21 SFXN2 GOSR1 UQCR11 SMARCA2 HNRNPDL SSBP1 DPM3 FUS VPS25 TLN1 CCT8 IDH1 AIMP2 LOC102724023 PCCA BSG HADHA TFG ATAD3A KRT74 RPS13 LUC7L NAMPT PDIA5 PCYOX1L FLOT2 SPTAN1 DDX17 TALDO1 TUBB4A SCRN1 SUCLG1 RPL35 RPSA PPP1CA SF3B3 SRPRA FERMT2 HID1 TPP1 APPL1 FYN DDX39B GIGYF2 YWHAB DBNL GDI1 MAGT1 VPS35 EEF1A2 ATG7 GATM RAC2 SEC24A CSE1L MIF SLC39A7 UGGT1 EMD FCSK TRA2B TUBB8 CISD1 TGFBRAP1 ERO1B VASP PSMD2 CD63 RAB6D MICOS13 AP2B1 PSMB2 HSP90AB1 RPF2 TDRKH KHSRP SURF4 ARL8A PRKAR2B HSPA4 FBN1 OCIAD1 FLOT1 SHTN1 SCG5 CLDN3 RAB10 FAM3C MYH9 DSP RPL4 ALDOA NBAS CD2AP PKM MANF EIF2B1 APMAP PGM3 CHID1 SSR4 PGD VCL XPO1 EIF4B AP3B1 RPL29 PEA15 HSDL2 GOLPH3 MYL9 TSTD1 PTPN23 LAMA4 LANCL1 PRMT1 EIF3I CCT2 SRP68 TPM3 TJP2 RUVBL2 LAMP2 SLC25A20 CHMP3 UTRN PRAF2 LARS1 NSDHL TSLIG3B INS PRPS1 DYNC1I2 PCYOX1 EPB41L2 PDIA3 STAT1 GALNT2 SH3GLB1 PLA2G1B PCSK1N TPI1 SYP REEP5 FGL1 GPD1L RPL32 RPL31 SART3 MYO18A RAB18 DNAJB4 NUMA1 FDPS LYPLA2 TAGLN2 HM13 HNRNPA0 KMT2A PCBP1 TAGLN3 AQP8 GSTM2 RPL5 ACTN4 UBE2D3 MARCKS EIF4H ALDH2 CMAS SNRPB SEC11C EIF4A3 NID2 CCAR2 NUP93 WARS1 AK2 NANS PLEC PSMD5 GMPPB HNRNPH1 PABPC4 PLIN3 CSTB PSME2 S100A6 UBE2L3 PA2G4 JUP COL4A2 RPL3 CBX5 ASL PSAT1 SEC61B VDAC3 SEPTIN11 NHLRC2 EMC4 SMS NME1 RBMX P4HB XRN2 PEBP1 NDUFS8 HMGN4 FGB HNRNPH3 RAPH1 SPR UNC45A CPVL NDUFC2 EFTUD2 ATP2B1 AP1G1 STK25 PRDX5 HIBCH ECHS1 SRRT PGLS CELA3B GALK1 HAGH HLA-A NUPR1 CELA2A COL18A1 ATP5PB RPS5 TOMM22 TGM2 OLFM4 XPNPEP1 LGALS3 SRP72 VWA5A SERPINA3 GLUD1 HSPA1A CAPZA1 SYNE2 OGN PDCD6IP C3 WASF2 EIF3C MRPS9 AMY2A THRAP3 CAPZB KARS1 CTNNA1 EIF4G1 TRAM1 EEF1B2 PACSIN2 ALG5 EIF3L ATP5MG DARS1 RPL28 ARCN1 PSMB3 RBBP9 CALD1 IMPA2 PARK7 IPO7 PICALM WFS1 GCN1 SPCS2 FAM162A PPP2R1A ATP5IF1 DNAJC8 SERPINA1 JAGN1 RPS16 UCHL5 KLK1 KRT8 RWDD1 TUBA4A ETFB CAVIN1 MGST3 DLD ATP2A2 PSMC4 CALU NDUFA8 VAPA RPL36 AKR1C3 RPL6 PDLIM5 PTBP1 ARHGDIA SDHB DLAT DCTN2 H1-2 SLC27A3 CRYZ GNAI2 DSG2 TOLLIP RAB8A NIBAN2 TMEM120A CYP7B1 ACBD3 HNRNPF ETF1 CHGA NIPSNAP2 PHKA2 ATP5MJ GNMT RNH1 SNX5 COTL1 USP7 EEF2 COPG1 PPA1 UFM1 ANKRD17 NME2 RBP1 EIF3H EIF3J LLGL2 RPL23A CYB5R1 MAN1B1 PDCD6 PNP RBM8A GPHN OPA1 APRT SNX3 HNRNPAB ATP5PD RPS6KA3 SH3GL1 ILK PAM RAB7A MT-CO3 TMED10 FH HNRNPR PDXDC1 LASP1 PSMC2 ATP5MC1 UQCRC1 COPA COL6A2 FLNA INPP1 TUBA1A G3BP1 GPR108 RAB3D MAGI1 HNRNPH2 PRDX2 S100A13 TCOF1 PHB1 GSTO1 GP2 TMX4 ACTC1 MTHFD1 SEC22B ARPC4 ESD RPL27A HADHB YBX1 PHB2 PKP2 ANXA1 NDUFA13 ENOPH1 LONP1 ANP32A MYH11 ACIN1 APOL2 XRCC5 LSM2 ATP5MK GET3 CD151 AK3 HYOU1 GIPC2 VKORC1 LIMA1 PHPT1 ACTN1 ALDH5A1 COL6A6 LMNB2 PDHA1 LMNA USE1 EIF3D HDLBP BUB3 PSAP PTMA RPS18 REG3A ABCF3 YWHAH MDH1 MT-ATP6 EIF3F SEC23IP SLCO2A1 HP1BP3 LMAN2 SRSF4 STT3B TPM1 CLTC FABP4 SCG2 RTRAF RAB14 SPCS1 ACTBL2 TOP1 SRPRB HNRNPUL1 HSD17B11 EIF1AY PSEN1 SERINC1 MATR3 EFHD2 SCGN NMT1 POLE PAFAH1B2 CRYL1 STXBP1 APOA1 RPS15 RDX IDH2 PTGES3 ARPC1A LAMA2 ZNF512 RPS4Y1 IARS1 EEF1G RPS19 CD44 NME3 RPL14 PNLIPRP1 VARS1 ATP1A1 ATP6V1E1 TAGLN SND1 HRNR SOD2 RPL37A EEFSEC ATP13A1 DDX3X FABP5 TAPBP RPN1 NONO PSMC1 CBS STOML2 H2BC12 CD36 RPL11 PHGDH USP47 RPS10 RPL38 ATP6V1H CMPK1 MRPL46 NAP1L1 CYP20A1 MIA3 SAMHD1 TAF15 GRSF1 CYFIP1 KLC2 RPL13A PNLIPRP2 RAB3A SLC33A1 PLVAP PCSK2 MTDH SRSF7 RTN3 ERP44 ATP5F1D SYPL1 SERPINI2 UQCRC2 PSMD8 DPEP1 CCT7 COL6A3 PARP1 SCP2 MAP2 MRPL38 ADD3 HACD2 GSTT1 ARPC3 MAOA MYH14 SNRPD2 COPS2 COX7A1 AP1S1 HUWE1 SLC39A14 HMGN1 DDRGK1 RPL18A FNTA NACA GART GSTM3 STX12 MCCC2 ELAVL1 GBE1 CRIP2 CDIPT FKBP1A DENR EIF3G RAB27A PBLD RPL12 GDI2 LIN7A ATP6V1A PTPRN SUCLA2 VDAC2 SLC25A1 GNA11 RPL24 HNMT PGK1 MGST2 PNPLA6 PSMD7 CUZD1 PSMA4 UFSP2 PSMB4 TPR SF3B1 TGFBI MYL12B CTRL PLS1 HSP90AA1 MAP1B CLPS SHMT2 RSU1 RPS6 SPTBN1 NPEPPS H2BC26 KPNB1 PRRC1 RTN4 CAV1 SEC63 SEC61A1 CS CAND1 PDCD4 ARFGAP3 GNG12 SF3A2 DYNLL2 ATP2A3 RBM47 TM9SF2 ARL6IP5 SAMM50 IMPDH2 EI24 H1-10 CD81 TECR ABHD10 AP1B1 NDUFA10 RPS20 SLC30A7 SELENOF ALG2 GPS1 RAB3B ACADM HSD17B10 DYNC1H1 DDTL RPS15A PARP9 RPL7A EIF5 ERGIC1 RRBP1 MT-CO2 SARS1 TCP1 GTF2I SLC25A6 ARHGAP1 GNB1 ACLY FASN NAPA AP1M1 DNAJA1 EIF2S3 SRSF2 CSNK1A1 COL14A1 GOT1 ANP32B HK1 ASPH CIRBP H2AX RBM25 HIP1R CTBP1 DSTN VGF BCAP31 TMED2 SACM1L CNDP2 IARS2 TMPO RPS25 GOT2 CDC42EP1 HMGN2 TM9SF4 CKB STK10 DECR1 UQCRH EMC10 SART1 SYNGR2 SH3BGRL3 DRG2 NCLN RNF185 PSMD10 RUVBL1 RAN EZR PSMD13 RPS4X NARS1 KRT18 LMCD1 ICAM1 BCKDHA RBM4B TSN SERPINB6 HSP90B1 CPB1 TMEM205 OSTF1 ARF6 DYNC1LI2 UBQLN2 TNS1 HLA-B SEL1L CNN3 SLC3A2 UBAP2L ACAA2 DDAH1 CDS2 GOLM1 NSF PXN MGST1 NPTN ODR4 PTPA SSR1 ISOC1 SORBS2 GNAI3 ACADVL RAB1A PCBP2 ACO1 ACSS1 RBMXL1 ARPC5 SF1 BANF1 ADAR MAPK1 STT3A SRP9 RUSF1 GNB2 VIM S100A9 PSMB7 RAB5C ADSL RPL22 CYC1 DNAJC3 MAPRE2 SRSF6 ABCF1 COMMD9 CYP51A1 PFN2 DSC2 COX5B GNAS CDC37 DAZAP1 RAB1B DHRS7B ARL1 DNPH1 CLU MUC13 PAPSS2 IPO5 TOR1AIP1 CCDC124 PRDX3 SEC13 CHMP2A SSB EML4 UBE2Z CDH1 AARS1 H1-0 RPLP2 CANX RPS9 RPS7 NDUFS6 SCARB2 CNP TAPBPL KCTD12 G6PD SERPINB1 PURA TMX1 STX7 ECHDC3 NNT ECH1 EPHX2 VAMP2 ACOT2 H2AZ1 HSPA2 H3C1 PFKP MAP4 PSMA1 H2AC20 SDHA RNPEP CNPY2 VAT1 PGRMC1 DHX15

Column: mmc1.xlsx-S4_Pair2_TMT-Gene
Genes (1296): PCBP1 DARS1 ACAT1 CHID1 GATM AP2A2 STAT3 CAPZB U2AF2 GPR108 AGPS SERPINI2 DSTN IPO5 MTPN DDX1 VAT1 PA2G4 TM9SF4 CMBL EHD4 PIK3C3 COL4A2 UPF1 PSPC1 SARDH TTR RPS7 ERP44 TMEM109 HNRNPA3 RPS23 SUCLG2 RPL32 EIF1 HNRNPUL1 AK2 DLAT PDIA4 AOX1 RPL7 TMEM205 ECI1 ARPC4 TMEM97 TGFBI CPA2 SSR1 SERBP1 COQ9 NUCKS1 CIRBP EZR REG1B S100A9 COPB1 SAFB SF3B2 GCG MYO6 HSP90AA1 AP2S1 SNRPB2 RUVBL2 FERMT2 UCHL1 RSU1 UBA5 IMMT COPS8 BUB3 SLC25A3 VGF RBMXL1 TNPO1 HNRNPAB FKBP11 ATP5MG RTCB CCDC47 UGDH PRKCSH PGRMC2 KLK1 UBAP2L GPI ALG5 SH3GLB2 AP1M1 SOD2 RALA PCSK1N MYL6 CYB5B MARCKS MARS1 CDC37 ACTR1A PGD SSR3 ALDH7A1 GNG12 LMAN2 TST S100A6 CLIC1 RPF2 ADH5 SEC63 HSPB1 EIF4A1 EIF3D NIBAN2 RAB27B ACO2 SEC11C MYH14 HIBCH GNAI3 TMED4 GLUD1 ARF3 IARS1 UQCRFS1 SERPINH1 H1-0 CELA3A FUBP1 PSMA1 ARPC2 MGST2 DCTN2 PSMB4 EIF2S2 IDH1 DNM2 UBE2D3 ETFB DBT SRRM1 CPVL PAFAH1B2 KRT8 PSMC3 ACTN4 SCOC YTHDF3 AHCY GDI2 COX7C CUL3 RNPEP GSTK1 FUNDC2 HSD17B4 CAVIN1 CPB1 EIF3F H3-7 DYNC1LI1 ITGA1 SELENOF PFN1 RPS17 HADHA GP2 HNRNPUL2 DECR1 ACAA2 DKC1 AKR1C1 NDUFA12 EIF4E2 RBBP9 PPT1 SLC25A22 LMNA SYPL1 COL6A1 FKBP3 ARL1 SNTB1 RPS15 OXCT1 SKIC2 TPD52 NOMO3 PGAM1 DSP SDHB TRIM28 RAB3D TXN2 PSMA3 SPCS3 ALDOA ATP5PD EMD SUCLG1 PSMC1 HMGN2 FLII ARCN1 SEC23IP MAVS SPCS2 SNRPE SEPTIN6 CCT2 NUCB1 COPB2 COL14A1 PDAP1 SLC39A14 DDAH1 NPEPPS RPL26 PNP RAB7A HLA-A SEC11A AOC3 PSMB2 PGK1 HDGF DDX5 DHX15 EIF1AY ATP5F1A MACROD1 PLVAP ATP5MF ATP5PO UBA1 DAD1 RETREG3 MYDGF ECHDC1 SCAMP4 KRTCAP2 UGGT1 CSTB CALD1 P4HB TAF15 STK25 CTNND1 FABP5 YBX1 RBM14 PPIB CAP1 CISD2 SEC23B GNB2 STATH SNRPD1 PSMC5 DLST LYPLA2 HEBP1 PLA2G1B ERP27 IQGAP2 PON2 RPL29 RAP1B COTL1 H2AX ADH1B CDK5RAP3 QARS1 UQCRB ANXA3 PSMD2 EIF3C ACLY H2BC13 RPS3 ARPC5 ANXA7 TMED9 ATP2B1 RPS5 UCHL5 TPR DDX39B MYO1C SCAMP2 RPS27 TPI1 RPN2 UBA52 PTBP1 HSD17B12 SUB1 KPNB1 CLU PBLD NIBAN1 MAP4 IARS2 ACTC1 RPL12 LIMA1 COX6C EIF3A RPL18A ADRM1 EIF3G GRHPR ABAT ECHS1 RPL36AL PSMD5 ACBD3 SERPINA3 RAB1B UFM1 TMEM33 TKT TPM1 MATR3 LAMP1 GPD2 MOGS ATP2A2 PSMA5 PDIA2 MAPRE2 TPM4 GNMT STOML2 SCFD1 AGRN LSM8 HNRNPU RTRAF TPPP3 HADH LGALS4 RPL18 PRSS2 CCT6A SLC25A12 RPL31 NID2 PRDX5 G3BP1 NOP58 NDUFAB1 LARS1 LAMC1 RAC2 COL1A2 F13A1 FH REEP5 RPS18 SYCN ARFGAP3 DDX3X H1-2 OLFM4 RARS1 EML4 TPT1 EIF2B1 TOMM70 GSR HDLBP H4C1 MAGT1 FAM3C ACADM HID1 TSPO TRAM1 XPNPEP1 PDCD4 USP14 OTUB1 EHD2 ARFGAP2 SRP72 SLC25A1 TMPO RBMX EEF1E1 ARPC3 RAB11B GFPT1 CEL EEF1B2 RPL15 GOLGB1 PSMC6 SETSIP DNAJC11 ATP6V1A DNM1L NDUFA2 CCT5 SYNCRIP SERPINB1 TFG TMED2 DNAJA2 STOM HK1 ERGIC1 ATAD3A DNAJB11 CPE GOLT1B GSTM2 CELA3B CORO1B NDUFS8 PCBP2 BSG NDUFA6 KCTD14 OSBP COPG1 RPL35 GLS PRSS1 SNX9 SORBS2 DCD ALDH1L2 EEF1A1 SLC25A5 SULT1A3 EIF3J AIMP1 EIF3K CCT4 ARF4 S100A11 FBXO2 DAG1 UGP2 GAD2 HNRNPH2 RPS26 ALDH1A1 NDUFC2 KDELR1 GART NNT AKR1B1 HSP90AB1 ACP2 COX4I1 USP5 CMAS RPS2 ATP1A1 PSMA7 ETF1 ALDOB SCGN MCCC2 SYNGR2 TSTD1 PSMA6 KRT7 CMPK1 UFC1 PLPBP LAMB2 HSPA4 VDAC3 CD81 TUBA4A SCYL1 EML2 AP3B1 PRSS3 CNDP2 SRSF3 HNRNPA2B1 ATP5IF1 MDH1 RPL36 CKB SRSF7 CAND1 RAB5C PDLIM5 PSMC2 SEC24C PHPT1 PABPC4 DYNLL2 SLC25A6 PLEC PLIN3 NAPA RAB1A TUFM PARP1 YIPF5 XRCC6 RUSF1 KARS1 SNTB2 PSMD1 FKBP5 EIF4H CYB5R3 ALDH3A2 ODR4 CGN PRKAR2A UFL1 PSMD8 MTHFD1 LGALS3BP DEFA1 COL15A1 EEF2 PNLIP C4A BPNT2 HSPD1 EIF2S1 AKR7A2 NUDC WDR11 CAMK2D AIFM1 FUS ASS1 HMGN4 ARHGDIA DPM3 SCCPDH CHGA ADD1 H2AC4 AP1B1 NHLRC2 PRAF2 PSMB7 LEMD2 ECPAS ETFDH UNC45A PSMD3 RPL4 SNRPF HMGA1 COL1A1 LAMP2 ACTR2 GOT2 PPP2R1A SHPK SSR4 SF3A2 RNH1 FLNB EIF3H HADHB GARS1 PRDX2 COPS2 GTF2I TM9SF3 RPL37A RPS12 RPL11 ATP6V1G1 ESD RAD23B NDUFB4 LAMA4 RAN IER3IP1 SEPTIN11 MYH9 SMS ALDH9A1 DLD VDAC2 MYH11 GORASP2 CTRC ATL3 CALM1 PDIA6 COX5B PRKACA SYNJ2BP RTN4 PTGES3 SLC39A7 PTGFRN SAA1 PACSIN2 BCAP31 NOP56 PSMD7 IQGAP1 RPLP0 ANXA2 UTRN AHNAK CSE1L CD44 RBM25 UQCRH NIPSNAP2 ITGB1 SHMT2 NCLN RPL19 BLVRB HM13 PSMC4 RPS24 SLC25A11 PDHA1 COX5A LUC7L C3 KTN1 UBE2L3 BANF1 FBL ALDH2 RPS25 TMEM214 SARS1 JUP LSS SRP68 ALDH16A1 CLPS PHB1 SEC24D BCLAF1 TARS1 COMT RPS16 CD59 ATP5F1E H2BC11 RPS9 RPL13A SPTBN1 EIF3B RBM39 DHX9 PRPF8 ATP5F1B PGM1 SCG3 TMED10 MGST3 PAICS FARSB HNRNPD DPP7 ARPC1B PKP3 CPA1 RPL30 PCCA HYOU1 ATP5F1C SKP1 FBN1 PICALM APMAP SEC31A SERPINB6 COL18A1 EPHX1 HNRNPH3 SRSF1 ENO1 CYFIP1 HNRNPK UQCRC1 EIF4A3 HNRNPR EPCAM GAMT RPL14 SLC33A1 RPLP1 PFN2 USO1 RPS8 SEC24A PDHB PSME1 SND1 SEC62 ANP32B PRKDC PTPA RPL23A HSPE1 PDCD6IP VPS35 UBXN4 UQCRC2 RPN1 REG3G ILK ADH1C ARL6IP5 AK3 VAPA EIF4B PPP5C COPE LGALS3 PSMD13 DSG2 SPTAN1 SRP9 FKBP1A RPS15A CLTC PSMA2 COL6A3 SLC25A4 PHGDH MCFD2 TXNDC5 RPL10A RPL28 EIF5A SNX27 KRT19 DDOST PPIF NME1 YWHAE RPS6 PURA BZW2 NDUFA10 TALDO1 LUM TMOD3 ABHD10 SQOR VASP RPL6 SLC35F6 SCG5 NDUFS3 SSBP1 MVP LONP1 HSPA8 RACK1 CANX PCMT1 GALK1 ARPC5L HACL2 MPI NUMA1 COPZ1 NAMPT ST13 TMED7 DCN COPS4 ALDH18A1 LAMA2 SERPINA1 RAB5A DNAJC13 TOP1 FDPS KRT18 AQP1 CISD1 NDUFA5 ERLIN2 ACTR3 ADD3 EEF1A2 CS NPM1 CPT2 H3-3A NPTN PSMD11 YWHAQ NSF FABP4 CD99 NSFL1C FNTA TPM3 LTA4H ACTB SF3B3 COXFA4 AK1 H1-4 CUZD1 NONO CYC1 PRRC1 COL6A2 DYNC1I2 EEFSEC CTRL TMX2 FARSA PCYOX1L FGG TARDBP CFL1 SLC4A4 RPS4X EPRS1 FKBP2 CTRB2 CELA2A CALR NANS AHCYL1 RBM47 MRPL12 RAB18 EEF1G GPHRA EEF1D OCIAD1 RPS21 SPR SUCLA2 RTN3 GCN1 TECR CTNNB1 YWHAB PIK3AP1 YWHAZ FAM162A VAMP2 RPL21 ASL RAB3B RAB2A GAPDH TMSB4X WASF2 SUN2 PKP2 TMEM245 RAB14 CRK HSP90B1 CAPRIN1 SH3BGRL3 DDX17 S100A10 CAV1 CAPN2 TCP1 NUP93 SSB PSAP MGST1 GNAI2 PSMA4 CTTN HSPG2 REG1A TGM2 LMAN1 HNRNPA1 COPA OGN RPL34 RPL23 FLOT2 TBL2 KIF5B ALDH6A1 NDUFB10 ANXA1 MAPK1 RPL7A ABCF1 HMGN1 MAPK9 RPS28 SCARB2 MACROH2A2 CHDH CNPY2 SACM1L MT-CO2 EIF2S3 ATP6V1E1 STXBP1 MAPRE1 YARS1 TIMM44 PAPSS2 PPA1 PNLIPRP2 SNRPB PSMB3 PRDX6 SF3B1 RAB6A DBNL UQCR11 RBP1 WFS1 ELAVL1 MECP2 ATP1B1 ACO1 DNAJC8 CHGB ASAH1 GMPPA PPP1R7 SURF4 SEL1L GDI1 PSME2 CAPN1 GSTT1 NDUFS1 XRCC5 ACTN1 UBE2N PRP4K EIF3L ABCE1 LDHA STIP1 RPL13 PPA2 NAXE SEC13 TOR1AIP1 TPST2 MCCC1 DYNC1H1 TINAGL1 EIF5 PPP3CB C1QBP DAP RGPD3 VKORC1 MAOB MLEC ANPEP COG8 HNRNPDL ATP6V1B2 LRRC59 DDB1 CAPNS1 RCC1 S100A8 AP2B1 BGN EMILIN1 LRRC47 DHRS7 RAB5B CCT7 MYL12B RPS14 CRAT OCIAD2 DBI RPL17 NAP1L1 PCK2 TUBB NDUFA9 APEX1 PSMD10 GSTA2 PREB PNLIPRP1 RPL5 HINT1 HSD17B10 PGLS ARL6IP1 JAGN1 NUCLEOLIN ILF3 ELAPOR1 PDLIM1 KHSRP NDUFS6 TRA2B SNRNP200 GDA ADAR RPS10 EIF4G1 TLN1 AKR1A1 TM9SF2 AP1S1 APOA1 LAMB1 BZW1 RBM8A PABPC1 SEPTIN2 COL3A1 REG3A SEPTIN9 NIPSNAP1 PSMD14 POR CLDN3 EPHX2 MTCH2 HIBADH FLNA FYN GSTM3 TPP1 MTDH HIP1R APOL2 AMY2B LMNB2 SEC61B MANF HLA-B MYO1B HINT2 MYO1D YWHAH GOLM1 PARK7 SRP19 GNAS DPM1 ARHGAP1 API5 CPA3 LIN7C YBX3 TM9SF1 PLP2 CRYZ MSN LMF2 RPS11 RPL10 DIAPH1 PPP1CA TUBA1A RDX SEC22B CKAP4 PGM3 RECQL FGL1 ERO1B CCT8 APRT ARSL HSDL2 TMT1A LGALS1 ILF2 H2AZ1 AP1G1 CAPZA1 COX7A1 VCL PRKRA PSMD12 SMPDL3B ESYT1 CDC42 RPL9 ATP5F1D MAOA RALY AMY2A CYP7B1 CUL4A OPA1 YWHAG RARRES2 BCAT2 PCYOX1 EIF3I PPOX MYADM ANXA6 CNN3 COL5A2 WDR1 NMT1 DPEP1 IDH2 NID1 RPSA STT3A SDHA VCP SRM ACADVL S100A4 PDXDC1 EIF3E IDH3A HACD2 GIPC2 PKM PYGB CDH1 ECH1 HNRNPH1 NACA NDUFS7 PRDX4 SPINK1 SFPQ GOT1 GANAB LDHB RPL24 GMPPB ARPC1A TMED5 HDAC1 MT-CO1 BCAM VARS1 CCT3 HNRNPF CTNNA1 ATP13A1 HSPA9 SEPTIN7 PSAT1 RPS20 SRP14 RRBP1 SNU13 ALG2 FKBP4 PDIA5 ACIN1 IMPDH2 VPS26A SRPRA RPL35A MDH2 TMX1 SAMHD1 NUCB2 STT3B HSPA1A RPS3A VIM PYCR1 SCG2 PSMD6 RAB10 TUBB4B GOLPH3 HACD3 CPNE3 VWA1 VDAC1 SRPRB PDIA3 COX7A2 TTC38 NARS1 ATP5PB AARS1 LANCL1 RPL8 NDUFA13 HNRNPC PRDX3 MACROH2A1 SCP2 GNB1 IST1 CRYL1 STEAP4 PSMB6 DPYSL2 LARP1 U2AF1 AP3D1 KHDRBS1 HP1BP3 INS RPLP2 RPL22 MSH5 HNRNPL TAGLN DERA FGA DDRGK1 ANXA11 RAB6D LASP1 PEF1 XRN2 NME2 ETFA TUBB2B OGDH ARL8A LPCAT3 ANP32A HSD17B11 PHB2 PLS3 SEC23A SPCS1 CAPZA2 ERP29 TAGLN2 NDUFB11 CBS CNP DNAJC3 MRPL38 RHOA OSTF1 RPL3 HEATR1 TBC1D15 PEBP1 HNMT PFKL RPL27A RPS13 TXNDC17 LRPPRC AKR7A3 LMNB1 SRP54 PPY MIF USP7 DCTN1 STX5 TSN SEC61A1 DYNC1LI2 GSTO1 DDTL SAR1B HSPA5 CLTA PRELP COL4A1 RPL27 PURB HNRNPM SLC25A20 ENOPH1 UBA6 FGB LAMA5 WARS1 ARF6 CHCHD3 AIMP2 EIF4A2 CYP20A1 TUBB3 RPS19 ANXA4 TACSTD2 HNRNPA0
